Paper: PMC11415656
Source: Rummagene, which extracts columns of genes from supplementary tables. Genes are given as human symbols even where the study used another organism, and not in the table's order.

Column: mmc1.pdf-8-Unnamed_0; mmc3.pdf-18-Unnamed_0
Genes (10): B3GAT1, CD14, CD19, CD34, CD4, CD5, CD7, KLRD1, NCAM1, PTPRC
